Paper: PMC13561883
Source: Rummagene, which extracts columns of genes from supplementary tables. Genes are given as human symbols even where the study used another organism, and not in the table's order.

Column: 41556_2026_2030_MOESM5_ESM.xlsx-Related_to_Fig2d-Vps15-induced_genes; 41556_2026_2030_MOESM5_ESM.xlsx-Related_to_ExtFig3g-ChIP_RNA_Pol_II_SS5P_in_HEK293T_cells
Genes (1259): AARS1, AATF, ABCA4, ABCA8, ABCB10, ABHD12B, ABHD5, ABLIM1, ACBD3, ACBD5, ACP7, ACSL5, ACTL6A, ACTR3B, ACTR3C, ACTR5, ACTRT1, ACVR2A, ADAM29, ADAMTS12, ADAMTSL1, ADAP1, ADARB2, ADCY10, ADCY8, ADGRB3, ADGRL2, ADGRV1, ADISSP, ADRB1, ADRB2, AEBP2, AGBL5, AGFG1, AGPAT3, AGTR2, AGTRAP, AHCYL2, AHI1, AIF1, AIFM1, AIPL1, AK2, AK8, AK9, AKAP1, AKAP6, AKNA, AKT3, ALCAM, ALG13, ALG14, ALMS1, ALPI, AMD1, AMN1, ANGPTL2, ANKFN1, ANKRD40, ANKRD9, ANKS1B, ANO1, ANP32D, ANXA1, AP1G1, AP1M1, AP3D1, APOL3, APP, APPBP2, ARF1, ARFGAP2, ARHGAP18, ARHGAP20, ARHGAP22, ARHGAP36, ARHGEF3, ARHGEF4, ARID1A, ARID1B, ARIH2, ARL13A, ARMCX4, ARMH3, ARPC4-TTLL3, ARRDC3, ASCC3, ASCL4, ASH1L, ASMT, ASPNAT, ASXL1, ATE1, ATF2, ATF7IP2, ATG14, ATG4C, ATP1B4, ATP6AP2, ATP6V0E2, ATP6V1G1, ATRNL1, ATXN1, AXDND1, B3GALT1, B3GALT2, B3GNT4, BANK1, BAZ1B, BBS1, BBX, BCAR3, BCKDHB, BCL7A, BEX1, BICRA, BIRC2, BLM, BMP8B, BNC1, BPNT2, BPTF, BRD2, BRD3, BRS3, BTBD7, BTRC, BUB1, C10orf143, C11orf65, C19orf73, C1orf116, C1orf122, C1orf56, C21orf58, C2CD3, C5, C5orf15, C6orf118, C6orf136, C8orf33, C8orf34, CA10, CABIN1, CACNA1C, CACNA1D, CACNA1E, CACNA2D3, CACNB4, CALD1, CAND1, CAND2, CAPN2, CAPN6, CARMIL1, CASP14, CASP8AP2, CASZ1, CCDC150, CCDC17, CCDC170, CCDC178, CCDC18, CCDC185, CCDC71, CCDC85C, CCER1, CCND3, CCSER1, CCT3, CD109, CD164, CD276, CD28, CD2AP, CD40LG, CD46, CDC123, CDC27, CDC42BPA, CDC7, CDC73, CDCA4, CDCA7L, CDH18, CDH2, CDH23, CDK10, CDKN2C, CEMIP, CENPF, CEP112, CEP126, CEP41, CEP70, CEP72, CERK, CETN3, CFAP221, CFAP299, CFAP61, CFAP97, CHKB, CHODL, CHRM3, CHRNA6, CHRNB3, CHST1, CHST3, CHSY1, CHSY3, CIART, CIPC, CKAP4, CKB, CLASP2, CLDN15, CLEC12A, CMTR1, CNIH3, CNIH4, CNKSR2, CNOT12, CNOT4, CNTN1, CNTN5, CNTNAP2, COL11A1, COL15A1, COL16A1, COL21A1, COL23A1, COL4A5, COL4A6, COL5A1, COL6A1, COLEC10, COMMD6, COQ10B, COX10, COX7C, CPEB1, CPEB3, CPEB4, CPN1, CPNE1, CPNE2, CPNE4, CPNE8, CPXCR1, CPZ, CR1L, CREB5, CRKL, CRLF3, CRY1, CRYBG1, CRYZ, CSF2, CSNK2A2IP, CSTF3, CT45A1, CTBP2, CTNNB1, CTNND2, CTNS, CTSC, CUEDC1, CUX1, CWF19L2, CXCR4, CXXC5, CYB5D1, CYBB, CYP26B1, DAG1, DAND5, DAPP1, DBF4B, DCAF12L1, DCAF7, DCDC2C, DCN, DCTN2, DCTN4, DCTN5, DDX18, DDX27, DDX55, DEDD2, DENND1A, DEPDC4, DERL1, DET1, DGCR2, DGCR8, DGKB, DGKI, DHFR2, DHRS9, DHX30, DHX8, DIPK2A, DISC1, DLG2, DMBX1, DNAH14, DNAH2, DNAH9, DNAI2, DNAJC21, DNASE1L2, DNMBP, DOCK11, DOCK7, DOP1A, DPP6, DPP8, DRC8, DRD1, DTNBP1, DUS1L, DUSP7, DYNC1LI2, DYNLRB1, DYRK1A, EDA, EDIL3, EEA1, EFCAB6, EFNA5, EFNB2, EHMT1, EIF1, EIF3M, EIF4B, EIF4G3, EIPR1, ELF4, EMC8, ENAH, ENTPD1, ENTPD6, EPB41, EPGN, EPHA4, EPHA6, EPHB6, EPHX1, EPSTI1, ERBB3, ERC1, ERCC6, ERICH3, ESM1, ESR1, ESRP2, ESRRG, ETFA, ETNK2, ETV2, EVA1A, EVX2, EWSR1, EXD2, EXOC5, EXOSC3, EXTL2, EYA1, EYA4, EYS, F9, FABP5, FAF1, FAM133A, FAM149B1, FAM180A, FAM20B, FAM227A, FAM50B, FAM53A, FAM78A, FANCD2OS, FBN2, FBXL2, FBXL4, FBXO4, FBXW11, FBXW2, FBXW5, FCSK, FEZF2, FGF3, FGGY, FHIP1A, FHIP2A, FKBP4, FKBP5, FKBP8, FLCN, FMN2, FMO3, FNBP1L, FOXK2, FOXO3, FOXP1, FOXP2, FOXRED2, FRAS1, FRMD4B, FRMPD3, FRMPD4, FRY, FSAF1, FSD1L, FSTL4, FUBP3, FYB2, FYN, GABBR2, GABRP, GALNT1, GALNT2, GALNTL6, GALP, GAN, GANC, GARNL3, GARS1, GAS2L1, GAS6, GAS7, GATC, GDAP1, GEMIN4, GFRA4, GGNBP2, GID4, GID8, GJA1, GJA8, GLB1L3, GLDC, GLG1, GLI2, GLI3, GLO1, GLRA3, GLRX3, GLTPD2, GMDS, GNA11, GNG12, GNG13, GNG4, GPA33, GPAT3, GPBP1L1, GPC5, GPHN, GPM6A, GPR135, GPR3, GRHL3, GRIA3, GRID2, GRIK4, GRIP1, GRM3, GRM7, GSC, GSDMC, GSTK1, GTF2H5, GTF2IRD1, GTF3A, GTPBP1, GTSF1L, GUCA1C, H2AC25, H3-3A, H3-4, HACD4, HACE1, HAPLN1, HAVCR2, HDAC11, HDLBP, HEATR1, HELLS, HELZ, HINFP, HIP1, HIRA, HIVEP1, HMCN1, HMG20A, HMGCL, HMGXB4, HMHB1, HNRNPA2B1, HOMER2, HOXC13, HS3ST1, HSD17B1, HSD17B6, HSF2, HSPA9, HSPB1, HTR2C, HTR7, IDE, IFI30, IGF1R, IGF2R, IGFALS, IKBKB, IKZF3, IL12RB2, IL17RD, IL1RAPL2, IL23R, ILKAP, IMMP2L, ING1, ING5, INPP5A, INTS11, IPCEF1, IPO8, IQGAP2, ISM1, ISX, ITGB2, ITPKA, ITPR1, JAK1, KAT14, KATNA1, KAZN, KCNB2, KCND3, KCNH8, KCNIP1, KCNK3, KCNK9, KCNN2, KCNT2, KCNU1, KDM2B, KDR, KHDC4, KHDRBS2, KIAA1217, KIAA1614, KIF1A, KIF1B, KIF1C, KIF20B, KIF5B, KIF5C, KIF7, KLC1, KLF12, KLF8, KLHL1, KLHL34, KMT2C, KMT2D, KMT5B, KPNA1, KRTAP19-7, KRTAP5-1, KYNU, L3HYPDH, LAMC3, LAPTM4B, LARGE1, LARP1, LARS2, LAT2, LCORL, LHX8, LIMK2, LINGO1, LIPE, LMNA, LMNB2, LMO2, LMO7, LOC105369591, LOXL3, LRRC3B, LRRC57, LRRIQ3, LSS, LUC7L2, LUC7L3, LVRN, LZTS3, MACROH2A1, MAD1L1, MAF, MAGEE2, MAN1A1, MAN2A2, MAP1LC3C, MAP2, MAP3K12, MAP3K21, MAP3K7, MAP3K9, MAP4K2, MAP7, MAPK3, MAPKAPK3, MAPRE2, MARVELD1, MAT2A, MATN1, MAU2, MBIP, MBNL3, MBOAT2, MCM3, MCM5, MCOLN2, MDM2, ME3, MED13, MED27, MEGF11, MEGF6, MEI4, MEIS1, MEP1B, MET, METTL21A, METTL25, MFHAS1, MGST1, MGST2, MICOS13, MID1, MINPP1, MKNK2, MLLT3, MLXIP, MMP24, MMS19, MNT, MOK, MORC3, MORF4L1, MOSPD2, MPG, MPP3, MPRIP, MRAP2, MROH1, MROH7, MRPL10, MRPL13, MRPS22, MRPS27, MRTFB, MSMP, MSRB1, MT4, MTAP, MTG2, MTHFD2L, MTMR12, MUSK, MVP, MYB, MYCBP2, MYCBPAP, MYH10, MYH9, MYL1, MYL6, MYLK, MYO3A, MYO6, MYO9A, MYOF, MYRFL, MZT1, N4BP2L1, NABP1, NADK, NAGS, NAP1L3, NASP, NCBP2AS2, NCDN, NCF2, NCR3LG1, NDUFB4, NDUFV3, NEGR1, NEK4, NELFB, NEXN, NFATC3, NFE2L3, NFU1, NINL, NME8, NMNAT1, NMNAT3, NOL4, NOL7, NOSIP, NOTCH2, NPEPPS, NPL, NPM3, NPS, NPTX1, NPTX2, NR1I3, NR2E3, NR3C1, NR3C2, NRG3, NRP2, NRXN1, NSMAF, NT5DC2, NTPCR, NTRK2, NUAK1, NUF2, NUMBL, NUP205, NUP50, NXPE1, NYAP2, OGDH, OLFM2, OLFM3, OMA1, OPN3, OR2A5, OR2B6, OR51I2, OR56A1, OR5AU1, OR7A17, OSBPL5, OSBPL8, OTOG, OTOL1, OTX2, OXNAD1, P2RX4, P2RY11, P4HB, PACRG, PAK5, PALM2AKAP2, PARD3, PARN, PARP15, PAWR, PAXIP1, PBDC1, PBLD, PBX1, PBX3, PCDH15, PCDH19, PCDH9, PCGF6, PCNT, PCNX1, PCP4, PCSK6, PDE12, PDE3A, PDE4D, PDE8B, PDGFB, PDGFC, PDIA4, PDZD2, PDZD8, PEA15, PECAM1, PELP1, PER1, PGM1, PHACTR3, PHAF1, PHC2, PHF10, PHF21B, PHRF1, PIAS1, PICALM, PICK1, PIGQ, PIH1D1, PINK1, PIP5K1A, PITX1, PKIB, PKNOX2, PLA2G4A, PLAGL1, PLCB4, PLD5, PLEKHG5, PLEKHH3, PLPP4, PLXNA4, PNLIPRP2, PNLIPRP3, PNPLA2, POC5, POLG, POLR1A, POU2AF1, POU2F2, POU3F4, PPA1, PPARA, PPFIA2, PPM1E, PPM1L, PPP2CB, PPP2R2C, PPP2R5E, PPP5C, PPRC1, PRDM15, PRF1, PRG3, PRIM1, PRIMPOL, PRKD1, PRKRIP1, PRMT6, PRP4K, PRPF8, PRPS1, PRR16, PRR5, PRRC2B, PRRT3, PRUNE2, PSAT1, PSCA, PSEN2, PSMB7, PSPN, PTGER3, PTGS2, PTK6, PTPN13, PTPRK, PTPRR, PUM1, PXDN, PXYLP1, QKI, RAB10, RAB13, RAB3B, RAB3C, RAB5B, RAD18, RAD23A, RAD54L, RADX, RAP1A, RAPGEF5, RASEF, RASGEF1B, RASSF5, RBFOX1, RBFOX2, RBM26, RBM6, RBMS2, RBP2, RBPJ, RBX1, RC3H2, RCOR1, RELA, RENBP, RFLNA, RFX2, RFX3, RGS4, RHBDD1, RHOQ, RIBC2, RIMBP2, RIN2, RIT2, RMND5B, RNF111, RNF128, RNF182, RNF38, RNPEP, RNPEPL1, ROBO2, ROBO3, ROR1, RORA, RPA4, RPAP2, RPE, RPF1, RPL34, RPL3L, RPRD1A, RPS14, RPS19BP1, RPS29, RPS3, RPS4X, RPS6KA2, RPS6KA3, RPS6KA5, RPS6KA6, RPS7, RRAS, RREB1, RSPO2, RTL8A, RUNDC3A, RUNX1, RUNX2, RYR2, S100A6, S100PBP, SASH1, SBF1, SCAF11, SCEL, SCLT1, SCN7A, SCYL2, SDF2, SDK1, SEC22B, SEC63, SEL1L2, SELENOT, SELP, SEMA3D, SEPTIN1, SEPTIN9, SERINC1, SERINC5, SERPINF1, SERTAD1, SERTAD4, SESTD1, SETD1B, SF3B2, SFMBT1, SFPQ, SFT2D1, SFXN1, SGCD, SGIP1, SGMS1, SGSM1, SH2D4B, SH2D6, SH3BGR, SH3BP4, SH3BP5, SH3GL3, SH3PXD2A, SH3TC1, SHANK2, SHISA5, SIAH1, SIK2, SIN3B, SIPA1L2, SLC24A2, SLC25A12, SLC28A3, SLC30A8, SLC35A3, SLC35B1, SLC35B4, SLC35F1, SLC37A3, SLC38A4, SLC52A3, SLC6A6, SLC9C2, SLCO3A1, SLIT3, SLITRK1, SMARCA1, SMARCC1, SMG6, SMIM10L2B, SMU1, SNAI3, SNAPC5, SND1, SNRNP70, SNTG1, SNX14, SNX29, SNX7, SNX9, SOD2, SON, SORBS1, SORCS1, SORCS2, SORCS3, SP3, SPAG9, SPANXN4, SPCS1, SPIN4, SPMIP1, SPMIP10, SPMIP3, SPOCK1, SPOCK3, SPON1, SPOPL, SPRR2G, SPRY2, SPSB1, SPSB3, SPTAN1, SPTBN2, SRBD1, SRFBP1, SRGAP1, SRGAP3, SRGN, SRPRB, SRSF2, SRSF3, SRSF5, SS18, SSBP2, SSR1, ST3GAL4, ST6GALNAC2, ST6GALNAC3, ST6GALNAC5, STAC, STAG1, STAG2, STARD4, STAT2, STIMATE-MUSTN1, STK10, STK17A, STK32C, STK38, STK39, STRADA, STRN, STX6, SUGCT, SUMO2, SUPT20HL2, SYCN, SYN3, SYNM, SYT14, SYTL4, TACC2, TACC3, TAF15, TAF4B, TAOK1, TAOK3, TAPT1, TBC1D10C, TBC1D4, TBCE, TBX1, TBX15, TBX3, TCAF1, TCERG1L, TCF12, TCF20, TCF7L2, TCFL5, TCP11L1, TDRD3, TDRD5, TENM1, TENM2, TFCP2, TFDP2, TGFB2, TGFBR3, THAP3, THEMIS, THRB, THSD4, THSD7B, TIAM1, TIGD3, TIMM44, TIPIN, TK1, TLE3, TMC1, TMEM101, TMEM121, TMEM131L, TMEM170A, TMEM179, TMEM192, TMEM200A, TMEM269, TMEM273, TMEM41B, TMEM64, TMPRSS6, TMPRSS7, TMTC2, TNFRSF10B, TNFRSF13C, TNIP3, TNRC6A, TOMM70, TOP3A, TPBGL, TPK1, TPR, TPTEP2-CSNK1E, TRABD2B, TRIM14, TRIM68, TRIO, TRMT1L, TRPM6, TRPS1, TRPV1, TSC22D3, TSLIG1, TSLP, TSNAX, TSPAN16, TSPAN9, TSPEAR, TTC23L, TTC3, TTLL12, TTLL4, TTYH3, TUBB2A, TUBB4A, TUBB4B, TXLNA, TYK2, TYMP, TYRP1, UBA52, UBAP2, UBASH3B, UBE2D2, UBE2I, UBE2NL, UBE2V2, UBE3C, UBL3, UBR4, UBR7, UBTD2, UCK2, UGP2, UNC80, UPF3A, URAD, URB2, USF3, USP16, USP22, USP33, USP35, USP40, USP45, USP9X, UVSSA, VAV2, VAV3, VCX3B, VIM, VPS13A, VPS28, VWA8, WDR4, WDR48, WDR5, WDR73, WDR77, WFIKKN2, WHRN, WIPF2, WLS, WNT5A, WNT9A, WWOX, XBP1, XPO1, XRCC2, XRCC3, XRCC4, YTHDC2, ZBTB11, ZBTB20, ZBTB43, ZBTB44, ZBTB8B, ZC2HC1C, ZC3H18, ZC3H7B, ZCCHC7, ZCCHC9, ZFAND3, ZFAT, ZFP36L2, ZFYVE27, ZGPAT, ZNF212, ZNF274, ZNF276, ZNF354C, ZNF362, ZNF385B, ZNF385D, ZNF398, ZNF512B, ZNF526, ZNF536, ZNF576, ZNF691, ZNF768, ZNHIT6, ZNRF3, ZPLD1, ZSCAN31, ZSWIM7, ZZEF1

Column: 41556_2026_2030_MOESM5_ESM.xlsx-Related_to_ExtFig3g-Unnamed_1
Genes (1553): A4GALT, AADAT, ABCA1, ABCA12, ABCA3, ABHD15, ABHD16B, ABHD5, ABRACL, ACACA, ACAT1, ACBD5, ACBD6, ACTG1, ACTRT1, ACVR2A, ADAM23, ADAMTS17, ADAMTSL1, ADAP1, ADAT1, ADCY5, ADCY8, ADCY9, ADGRB3, ADGRL2, ADGRL3, ADISSP, ADK, ADRA1D, ADRA2A, AEBP1, AFAP1, AFF2, AGFG1, AGMO, AGTR2, AHCYL2, AIG1, AJAP1, AK7, AKAP11, AKAP19, AKAP7, AKR1A1, ALDH18A1, ALDH1A1, ALG5, ALG6, ALKAL1, ALKBH1, ALOX5AP, ALPK2, AMDHD1, AMHR2, ANAPC4, ANG, ANK1, ANKFN1, ANKFY1, ANKRD13A, ANKRD53, ANKRD9, ANLN, ANO10, ANO4, ANO8, ANXA10, ANXA11, ANXA7, AP1G2, AP1M1, APBB1, APC, APLN, APOB, APOLD1, APP, APTX, ARG1, ARHGAP17, ARHGAP19, ARHGAP21, ARHGAP22, ARHGAP24, ARHGAP25, ARHGAP45, ARHGEF17, ARHGEF4, ARID4B, ARMC5, ARMCX3, ARMH3, ARPIN-AP3S2, ARPP21, ARRDC1, ARRDC2, ARVCF, ASAP3, ASPN, ASPNAT, ASXL2, ASXL3, ATAD5, ATF1, ATF3, ATF4, ATF7, ATG4C, ATP5MC2, ATP6V0E2, ATP8A1, ATXN1, AURKAIP1, B3GALNT1, B3GAT3, BACH2, BAG3, BBS10, BBS7, BBX, BCAS4, BCAT1, BCAT2, BCS1L, BDP1, BEX5, BID, BLTP3B, BMAL1, BMF, BMP2, BMP4, BRD4, BRD8, BRF1, BRINP2, BRSK2, BRWD1, BTBD17, BTF3, BTRC, C10orf120, C14orf180, C16orf96, C17orf58, C19orf73, C1D, C1orf198, C1orf54, C1orf94, C8orf33, CA11, CABLES1, CABLES2, CABP7, CABS1, CACHD1, CACNA1E, CACNA2D2, CACUL1, CADM2, CADM3, CALCR, CALD1, CALML6, CALN1, CALY, CAMSAP3, CAMTA1, CAND1, CAND2, CAPN2, CAPN8, CARD8, CASP8AP2, CBLL2, CBX2, CBX6, CBX7, CCDC150, CCDC170, CCDC172, CCDC174, CCDC178, CCDC18, CCDC28B, CCDC59, CCDC6, CCDC71, CCDC88C, CCDC90B, CCM2L, CCNE1, CCNG2, CCT2, CCT5, CCT6A, CD46, CD6, CD82, CD99L2, CDC42BPG, CDC42EP2, CDCA5, CDH11, CDH26, CDK17, CDK20, CDK2AP1, CDKAL1, CDKN3, CEBPZ, CELF2, CELSR1, CEND1, CENPE, CENPF, CEP104, CEP128, CEP97, CERS6, CERT1, CES2, CES3, CFAP36, CFAP418, CFAP97, CFLAR, CHCHD3, CHCT1, CHMP4B, CHN1, CHODL, CHRNA1, CHST10, CIAO3, CIAPIN1, CIITA, CLDN15, CLDN18, CLDN9, CLDND1, CLEC2D, CLEC2L, CLEC3A, CLEC9A, CLIC5, CLINT1, CLOCK, CLPTM1, CLPTM1L, CMC1, CNIH1, CNIH3, CNIH4, CNKSR2, CNOT10, CNPY1, CNTN3, CNTN4, CNTNAP4, CNTNAP5, COBL, COG6, COL13A1, COL4A4, COL6A1, COLEC10, COMMD10, COMMD6, COMT, COP1, COPS7A, COPZ2, COQ2, CORO1A, COX6A1, CPLANE1, CPLX2, CPNE1, CPNE7, CPOX, CPQ, CPXCR1, CR1L, CREB1, CREB5, CRIM1, CRNKL1, CRTC3, CSNK1E, CSNK1G3, CSPP1, CSTF2T, CT83, CTAGE4, CTBP1, CTBP2, CTDSPL, CTNNA1, CTNND2, CTSD, CUEDC2, CUL1, CUL4B, CUL5, CUL9, CXCR1, CXorf51B, CYP2U1, CYP3A43, CYTH1, DAAM1, DAB1, DBT, DCAF4L2, DCAF5, DCAF7, DCAKD, DCBLD2, DCLK3, DCT, DCUN1D4, DDAH2, DDHD2, DDRGK1, DDX18, DELE1, DENND3, DENND6A, DERL1, DGKI, DHDDS, DHDH, DHFR2, DHX36, DHX9, DIABLO, DICER1, DIO2, DIS3, DLG2, DMD, DNAH14, DNAJC1, DNAJC25, DNASE1L2, DOCK2, DOCK7, DOLK, DPF3, DPP4, DRC11L, DRG2, DROSHA, DSCAM, DSPP, DST, DTWD2, DUSP10, DUSP15, DUSP21, DUSP3, DVL1, DYNC1I1, DYNC1I2, DYSF, E2F8, EBF1, EBF3, ECHDC2, ECSIT, ECT2, ECT2L, EDA2R, EEF1A1, EFCAB11, EFCAB9, EFNA3, EFNB3, EGFLAM, EGFR, EGLN1, EHBP1, EIF2B4, EIF3D, EIF3F, EIF3H, EIF4B, EIF4EBP1, EIF4ENIF1, EIF5, EIPR1, ELAPOR1, ELAVL1, ELF1, ELK1, ELMO2, ELOB, ELOVL7, ELP2, ELP3, EMD, EMID1, EML5, EML6, ENAH, ENOX2, ENSA, ENTPD6, EPB41L2, EPHA3, EPHA4, EPHA6, EPHX1, EPM2A, EPPK1, ERAP1, ERBB4, ERC2, ERCC4, ERICH6B, ESR2, ETFA, EVA1A, EVI5, EXOC4, EXOC6B, EXOSC4, EXT1, EXTL2, EYA1, EZH2, F13B, F8, FAABTP, FAAH2, FADS3, FAH, FAM13A, FAM184A, FAM194C, FAM199X, FAM222A, FAM229A, FAM240A, FAM241A, FAM53A, FAM9B, FANCC, FANCL, FARSB, FAS, FASLG, FAT4, FAU, FBP2, FBRS, FBXL12, FBXL5, FBXL8, FBXO11, FBXO22, FBXO5, FBXW11, FBXW8, FCHSD1, FCHSD2, FCN2, FDXR, FEZF1, FGD3, FGD4, FGF13, FHDC1, FIGN, FKBP1A, FKBP3, FLOT1, FMNL3, FMR1, FNDC3B, FNIP1, FOS, FOXA1, FOXI2, FOXJ3, FOXK2, FOXP1, FRMD4B, FRMPD2, FRMPD4, FRS3, FSTL4, FUBP3, FUOM, FUT9, GABARAP, GADD45A, GATA6, GATB, GBF1, GCNT2, GCNT3, GDAP1, GFM2, GFOD2, GGA3, GIPC1, GJA4, GJC1, GLE1, GLI2, GLOD5, GMDS, GMEB1, GMFB, GNA11, GNA14, GNB1, GNB2, GNG10, GNG12, GNG4, GOLGA3, GOLGB1, GOLIM4, GP1BB, GPAA1, GPC4, GPC5, GPC6, GPR180, GPRIN2, GPSM1, GPSM3, GRHPR, GRIA3, GRIA4, GRID2, GRIK2, GRIK3, GRIP1, GRK5, GRM1, GSDME, GSE1, GTF2I, GTF3C2, GTF3C3, GTF3C5, GUCY2F, GUSB, GYPC, H2BC1, H2BC11, H2BC26, H3-3B, H3-5, HACE1, HADH, HCCS, HDAC11, HDAC7, HDC, HDIP1, HDX, HECW2, HELZ2, HENMT1, HEXIM1, HGS, HHAT, HIVEP1, HLTF, HMGCL, HMX1, HNRNPD, HNRNPH1, HNRNPR, HNRNPU, HOMEZ, HOXC11, HPF1, HPS1, HPS3, HS2ST1, HS6ST3, HSD17B10, HSD17B12, HSD17B6, HSF2, HSPB1, HTR1A, HUS1, HUS1B, IAH1, IARS1, IBA57, IDH3G, IDS, IFITM1, IFRD1, IFT122, IFT46, IGF2BP2, IGLL5, IGSF21, IK, IKBKE, IL16, IL1RAPL1, IL1RAPL2, IL31, IL40, IMMP2L, IMPG1, INKA1, INPP5A, INPP5D, INSC, INSL5, INTS4, IPPK, IQANK1, IQCJ-SCHIP1, IQGAP1, IQGAP3, IQSEC1, ITGA6, ITGAE, ITGB5, ITGB6, ITLN2, ITPKB, ITPR1, ITSN1, JADE2, KANTR, KAT14, KAZN, KBTBD7, KBTBD8, KCMF1, KCND2, KCNG4, KCNH7, KCNJ13, KCNK12, KCNK2, KCNK7, KCNN2, KCNU1, KCNV1, KCTD1, KCTD12, KCTD16, KDELR3, KDM4B, KDM5B, KDM7A, KHDRBS2, KIAA1586, KIDINS220, KIF21B, KIF5A, KIFAP3, KLC1, KLF12, KLHL13, KLHL31, KMT5B, KPNA6, KRT71, LACC1, LAMA2, LAMA3, LAMC1, LARP4B, LAT2, LCLAT1, LDB3, LDHB, LDLRAD3, LEAP2, LGALS8, LGALSL, LHFPL1, LHFPL6, LHX1, LHX2, LHX8, LIMD2, LIN52, LIN9, LLGL1, LMBR1, LMBR1L, LMNA, LMNB2, LMO3, LMOD1, LNPK, LOC105379198, LOC107986837, LRMDA, LRP1B, LRRC3, LRRC75A, LRRFIP2, LSM1, LSM14A, LTN1, LUC7L2, LUZP2, LUZP4, LY75, LYST, MACROH2A1, MAD2L1BP, MAEL, MAF1, MAGEC2, MAGEE1, MAGI2, MALSU1, MAML2, MAMLD1, MAN1C1, MAP2, MAP2K4, MAP4K2, MAP7D2, MAPKAPK5, MARCHF3, MARCHF5, MARCHF7, MARF1, MAST4, MAU2, MAVS, MBD3, MBD5, MBIP, MBNL3, MBTPS2, MCC, MCCC2, MCHR1, MCPH1, MCTP2, MCTS1, MDFIC2, MDM4, MDN1, MECOM, MECP2, MED14, MED16, MEGF10, MEI4, MEN1, MERTK, MESP2, METTL26, METTL4, METTL5, MFN1, MFSD6L, MGAT1, MGAT5B, MGMT, MIB1, MIER1, MIF4GD, MIPOL1, MIS18BP1, MKNK2, MLLT11, MLLT3, MMP25, MNT, MOB3B, MOSMO, MOXD1, MPP3, MRC2, MRI1, MRM1, MROH1, MROH8, MRPL30, MRPL34, MRPS9, MRTFA, MSI2, MSL3, MTERF1, MTHFD1, MTHFD1L, MTHFR, MTRF1, MTRFR, MTUS2, MUC21, MUL1, MVP, MXD1, MYADML2, MYBBP1A, MYBPC1, MYO10, MYO1G, MYO3A, MYO7A, MYOT, NAA10, NAA35, NAGA, NALF1, NANOS1, NAP1L3, NASP, NAT2, NBAS, NBEA, NBEAL1, NBR1, NCALD, NCBP1, NCOA2, NDFIP1, NDRG3, NDUFA11, NDUFB4, NDUFB9, NDUFC1, NEBL, NECAB3, NECTIN1, NEDD9, NEGR1, NEK10, NEK11, NEK8, NELL1, NEURL3, NEURL4, NFAT5, NFATC2, NFE2L3, NFIA, NFKBIZ, NFYB, NIFK, NIPBL, NIPSNAP1, NKAIN2, NKAP, NKX2-5, NLE1, NNMT, NOC3L, NOL6, NOL9, NOP16, NOP53, NOP56, NOTCH2, NPAS3, NPFFR2, NPHP3, NPRL2, NR2E3, NR3C1, NR3C2, NRG3, NRXN1, NRXN2, NRXN3, NSD2, NT5DC2, NT5DC3, NT5M, NTRK1, NUAK1, NUB1, NUP160, NUP188, NUP205, NUP210L, NUP62, NUP98, NXF3, OBI1, OGFRL1, OLA1, OLFM2, OPALIN, OPHN1, OPRD1, OR13D1, OR1F1, OR1G1, OR9K2, ORC3, ORC4, OSBPL9, OTOG, OTOL1, OTUD1, P2RX5, P4HA1, P4HA2, PABIR1, PABPN1, PACRG, PACSIN2, PADI4, PAGE1, PAGE2B, PAK3, PALD1, PALLD, PALS1, PANK3, PAPOLG, PARK7, PARP12, PARP9, PAX3, PAX5, PBX1, PCCA, PCCB, PCDH10, PCDH19, PCDH9, PCGF5, PCLO, PCNP, PCNX2, PCSK6, PDCD2, PDCL3, PDE10A, PDE12, PDE1C, PDE4B, PDE4D, PDLIM5, PDLIM7, PDS5A, PDSS2, PDZD7, PDZD8, PEA15, PER1, PEX10, PEX26, PGAM1, PGAP4, PGM1, PGP, PHC2, PHF10, PHF20, PHGDH, PHKB, PHLDA1, PHLDB2, PHTF1, PHYH, PI15, PIBF1, PIEZO1, PIGN, PIGQ, PIP5K1B, PITPNC1, PJA2, PKMYT1, PKNOX2, PLA2G4F, PLAC8, PLB1, PLD1, PLEKHF2, PLEKHG1, PLEKHG3, PLEKHM3, PLGRKT, PLK5, PLOD1, PLPP4, PLPP7, PLPPR1, PLS3, PLXNA4, PMS1, PNN, PNO1, PNPLA3, PNPLA7, PNRC1, POC5, POLD1, POLD3, POLR1A, POLR2B, POLR2F, POLR3C, POR, POU1F1, POU3F1, POU3F4, PPCDC, PPEF1, PPIE, PPM1L, PPME1, PPP1R13B, PPP1R3A, PPP2R2B, PPP4R1, PPP6R2, PRAME, PRDM5, PRDX5, PRELID2, PRICKLE2, PRKAG2, PRKCH, PRKCZ, PRKD1, PRMT2IP, PRMT6, PRMT7, PROCR, PROSER1, PRP4K, PRPF40A, PRPS1, PRPSAP1, PRPSAP2, PRR12, PRR32, PRR5, PRRC2A, PRRC2C, PRSS23, PRUNE1, PRUNE2, PSEN2, PSMC1, PSMC5, PSMD1, PSMD6, PSME1, PSME3, PTDSS1, PTER, PTGIS, PTGR3, PTPN13, PTPN23, PTPN4, PTPRS, PUS7L, PYGL, QSER1, RAB11FIP1, RAB11FIP2, RAB14, RAB33B, RAD51B, RAD52, RAF1, RALA, RALYL, RANBP17, RARB, RASAL2, RASD1, RASEF, RASGRP2, RASSF9, RBBP6, RBFOX3, RBM17, RBM20, RBM28, RBMS2, RBPJL, RCAN2, RCN3, RCOR1, RDH5, REL, REPS1, REV1, RFC5, RGL3, RGMA, RGS17, RGS7BP, RGS8, RHBDF2, RHOBTB2, RHOG, RHOU, RIMKLA, RIMKLB, RIMS1, RIMS2, RIT1, RMND5B, RNF125, RNF138, RNF146, RNF167, RNF169, RNF38, RNGTT, RNLS, RNPEP, ROBO2, RPA1, RPA4, RPE, RPF1, RPGRIP1L, RPL11, RPL19, RPL27, RPL3, RPL4, RPL7, RPL7L1, RPRM, RPS13, RPS21, RPS27A, RPS6, RRAGC, RREB1, RRP1, RSPO3, RSPRY1, RSRC1, RUNX3, RUVBL1, RWDD1, RYR2, S100A13, S100PBP, SAAL1, SAMD3, SAMD4A, SAMD5, SBK1, SC5D, SCAMP1, SCAMP5, SCAPER, SCARF2, SCFD2, SCGB2A2, SCLT1, SCNN1D, SDSL, SEC14L4, SEC22B, SEC23A, SEC24D, SECISBP2, SELENOK, SELENOM, SENP1, SEPTIN2, SERHL2, SERINC2, SERPINA7, SERTAD1, SESN2, SETD1A, SFMBT2, SFSWAP, SFXN5, SGCD, SGMS2, SH2B3, SH3BP1, SH3GLB2, SH3PXD2B, SHANK2, SHOX2, SIGMAR1, SIM2, SINHCAF, SIPA1L2, SIRAL1, SKAP1, SKIC8, SLC11A2, SLC13A1, SLC13A4, SLC16A5, SLC1A3, SLC23A2, SLC25A25, SLC25A31, SLC25A36, SLC25A42, SLC26A7, SLC2A2, SLC2A8, SLC35E4, SLC35F1, SLC35F3, SLC38A10, SLC38A4, SLC39A11, SLC39A14, SLC39A8, SLC39A9, SLC40A1, SLC4A10, SLC4A4, SLC5A11, SLC68A1, SLC71A1, SLC7A1, SLC8A3, SLC9A9, SLCO4C1, SLITRK1, SLITRK6, SLN, SLURP1, SMAD2, SMARCA2, SMC1A, SMC5, SMURF1, SMYD3, SNAI1, SNAP91, SNAPC5, SNCAIP, SNED1, SNRNP70, SNTB1, SNTG1, SNUPN, SNX12, SNX32, SNX5, SNX7, SOAT1, SORCS1, SOS1, SOWAHB, SOX12, SOX6, SP2, SPA17, SPATS2L, SPDYA, SPG7, SPIDR, SPIRE1, SPOCK1, SPON2, SPOP, SPRTN, SPRY2, SPSB1, SPSB3, SPTBN1, SPX, SQSTM1, SRA1, SRBD1, SRP54, SRSF1, SRXN1, SSB, SSBP3, SSH3, SSMEM1, ST3GAL1, ST3GAL4, ST6GALNAC3, ST8SIA4, STAC, STAMBP, STAU2, STIP1, STK24, STK31, STK35, STK38L, STRADA, STRIT1, STRN3, STT3B, STX1A, STX2, STX6, STX7, STXBP2, STXBP4, SUFU, SUGCT, SULF1, SURF2, SYK, SYN3, SYNE3, SYNGR2, SYNRG, SYT12, SYT14, TACC2, TAF12, TAF1B, TAFA4, TAMM41, TARS1, TAS1R2, TAS2R39, TBC1D14, TBC1D5, TBCEL, TBXAS1, TBXT, TCEAL9, TCF20, TCFL5, TCP1, TCP11L1, TELO2, TENM1, TENM2, TENM4, TERB1, TEX13A, TEX2, TEX50, TEX9, TF, TFAP2C, TFAP2D, TFB1M, THOC2, THSD4, THUMPD2, TIAM2, TIGAR, TIMM17A, TKT, TLE1, TLE4, TLX3, TM4SF5, TM9SF3, TMC7, TMEM116, TMEM127, TMEM135, TMEM158, TMEM161A, TMEM17, TMEM171, TMEM178A, TMEM263, TMEM266, TMEM38A, TMEM38B, TMEM43, TMEM70, TMPO, TMPRSS13, TNFSF10, TNIP1, TNIP2, TNS3, TOM1L1, TOM1L2, TOP1, TOR1A, TPK1, TPM1, TPT1, TRAPPC12, TRAPPC8, TRAT1, TRERF1, TRIM29, TRIM36, TRIM37, TRIM68, TRIO, TRIOBP, TRMU, TRPC1, TRPS1, TRPV1, TRPV5, TRUB2, TSC22D3, TSN, TSPAN31, TSPAN7, TSPYL6, TSSC4, TSSK3, TSSK6, TTBK1, TTC23, TTC39A, TTC39B, TTC9, TTC9C, TUBB2A, TUBD1, TUBG1, TUBGCP3, TUT4, TWIST2, TXN2, TXNDC16, TYW2, U2SURP, UBASH3B, UBE2D3, UBE2J1, UBE2L6, UBE3C, UBE3D, UBE4B, UBR1, UBTD2, UFL1, UGDH, UGP2, UNC45A, UQCRFS1, UROD, USP12, USP20, USP39, UTRN, VAMP7, VAV3, VCAN, VDAC3, VEGFA, VIPR1, VIPR2, VPS18, VPS35, VRK1, VRK2, WDR13, WDR17, WDR18, WDR19, WDR41, WDR59, WDR70, WDR74, WDR81, WDSUB1, WFS1, WIPF1, WIPI2, WNK2, WNT5A, WNT7A, WSCD2, WWOX, WWP2, XRCC2, XRCC5, XYLT1, YARS1, YEATS2, YJU2, YPEL5, YTHDC1, YTHDF2, YWHAZ, ZBED4, ZBTB10, ZBTB26, ZBTB41, ZBTB43, ZBTB7A, ZBTB8B, ZC3H11A, ZC3H11B, ZCCHC12, ZDHHC13, ZDHHC14, ZDHHC15, ZDHHC8, ZFAND1, ZFAND3, ZFP30, ZFP69B, ZFPM2, ZFR2, ZFYVE9, ZKSCAN1, ZKSCAN5, ZMAT1, ZMAT4, ZMPSTE24, ZMYM3, ZMYND11, ZNF185, ZNF202, ZNF215, ZNF24, ZNF274, ZNF277, ZNF326, ZNF33A, ZNF385B, ZNF385D, ZNF397, ZNF444, ZNF48, ZNF514, ZNF521, ZNF576, ZNF589, ZNF609, ZNF618, ZNF654, ZNF684, ZNF695, ZNF711, ZNF766, ZNF786, ZNF827, ZRANB1, ZRSR2, ZWINT, ZXDC
